Gene lists read by software from the paper's tables and supplementary files (Rummagene). Names were converted to human gene symbols, whatever the organism studied; row order is not kept.

Genes (6): ASIP, HERC2, MC1R, OCA2, TPCN2, TYR
Column: pone.0096886.s001.docx-0-Gene
Caption: linked them either directly or indirectly with the human pigmentation pathway (Table S1 in **File S1**)  Table S1, Characteristics of the SNPs studied. Table S2, Genotype and allele frequencies for 18 SNPs in the Gaucho (N = 352) and Baiano (N = 148) samples. Table S3, Mean and range values for the ancestry proportion (%) in the Baiano and Gaucho samples.(DOCX)  Click here for additional data file

Paper: PMC4014568
